Paper: PMC3607311
Source: Rummagene, which extracts columns of genes from supplementary tables. Genes are given as human symbols even where the study used another organism, and not in the table's order.

Column: v1.xml-Table_3-Gene
Genes (11): EBF1, ETV6, FLT3, IKZF1, KRAS, NOTCH1, NRAS, PAX5, PTPN11, RB1, TCF4
